Source: Rummagene, which extracts columns of genes from supplementary tables. Genes are given as human symbols even where the study used another organism, and not in the table's order.

Genes (79): ABI1, ABL1, ABRAXAS1, ACKR3, ACSL3, ACVR1, ACVR1B, ACVR2A, AEN, AFF3, AFF4, AKT1, AKT2, AKT3, ALK, ALKBH2, ALKBH3, AMER1, ANK1, APC, APEX1, APEX2, APLF, APOBEC3B, APTX, AR, ARAF, AREG, ARHGAP5, ARID1A, ARID1B, ARID2, ARNT, ASXL1, ATM, ATP1A1, ATP2B3, ATR, ATRIP, ATRX, AURKA, AXIN1, AXIN2, AXL, B2M, BAP1, BARD1, BAZ1A, BCL10, BCL11A, BCL11B, BCL2, BCL2L1, BCL6, BCOR, BCORL1, BIRC3, BIRC5, BLM, BMP5, BMPR1A, BRAF, BRCA1, BRCA2, BRD4, BRIP1, BTG1, BTK, BUB1B, CACNA1D, CALR, CAMTA1, CANT1, CARD11, CARS1, CASP8, CBFA2T3, CBFB, CBL
Column: 41698_2025_1096_MOESM1_ESM.docx-0-ABCB11

Genes (79): CCDC6, CCNB1IP1, CCND1, CCND2, CCND3, CCNE1, CCNH, CCNO, CD274, CD79A, CD79B, CDC73, CDH1, CDH10, CDH11, CDK12, CDK2, CDK4, CDK6, CDK7, CDK8, CDKN1A, CDKN1B, CDKN1C, CDKN2A, CDKN2B, CDKN2C, CDX2, CEBPA, CENPS, CENPX, CETN2, CHAF1A, CHD1, CHD2, CHD4, CHEK1, CHEK2, CHIC2, CIC, CIITA, CLIP1, CLK2, CLTCL1, CNBP, CNOT3, COL7A1, CRBN, CREB3L1, CREB3L2, CREBBP, CRKL, CRLF2, CRNKL1, CRTC1, CRTC3, CSF1R, CSF3R, CTCF, CTNNB1, CTNND2, CTR9, CUL1, CUL3, CUL4A, CUL5, CUX1, CXCR4, CYLD, CYP17A1, CYSLTR2, DAXX, DCLRE1A, DCLRE1B, DCLRE1C, DDB1, DDB2, DDIT3, DDR2
Column: 41698_2025_1096_MOESM1_ESM.docx-0-CBLB

Genes (79): DDX3X, DDX5, DDX6, DICER1, DIS3, DIS3L2, DKC1, DMC1, DNM2, DNMT1, DNMT3A, DNTT, DOCK8, DROSHA, DUT, EBF1, EED, EGFR, EIF3E, EIF4A2, ELANE, ELF3, ELF4, ELK4, ELL, ELOA, EME1, EME2, EMSY, ENDOV, EP300, EPAS1, EPCAM, EPHA2, EPHA3, EPHA7, EPHB1, EPS15, ERBB2, ERBB3, ERBB4, ERC1, ERCC1, ERCC2, ERCC3, ERCC4, ERCC5, ERCC6, ERCC8, EREG, ERF, ERRFI1, ESR1, ETNK1, ETV6, EWSR1, EXO1, EXT1, EXT2, EZH2, EZR, FAAP100, FAAP20, FAAP24, FAH, FAM135B, FAM47C, FAN1, FANCA, FANCB, FANCC, FANCD2, FANCE, FANCF, FANCG, FANCI, FANCL, FANCM, FAS
Column: 41698_2025_1096_MOESM1_ESM.docx-0-DDX10

Genes (79): FAT4, FBXW7, FEN1, FES, FGF19, FGF3, FGF4, FGFR1, FGFR2, FGFR3, FGFR4, FH, FHIT, FLCN, FLT1, FLT3, FLT4, FOXA1, FOXL2, FOXP1, FRK, FRS2, FUBP1, FUS, G6PD, GALNT12, GAS7, GATA1, GATA2, GATA3, GBA1, GEN1, GFI1, GJB2, GLI1, GLI2, GLI3, GNA11, GNA13, GNAQ, GNAS, GPC3, GRB2, GREM1, GRIN2A, GSK3B, GSTT1, GTF2H1, GTF2H3, GTF2H4, GTF2H5, H2AX, H3-3A, H3C2, HDAC1, HDAC2, HELQ, HES1, HEY1, HFE, HFM1, HGF, HIF1A, HIP1, HLA-A, HLA-B, HLA-C, HLTF, HMBS, HMGA2, HMGB1, HNF1A, HNRNPA2B1, HOOK3, HOXA11, HOXB13, HRAS, HUS1, HUS1B
Column: 41698_2025_1096_MOESM1_ESM.docx-0-FAT1

Genes (79): IDH2, IGF1R, IGF2, IKBKE, IKZF1, IL6ST, IL7R, INPP4B, IRS2, ITGAV, ITK, JAK1, JAK2, JAK3, JMJD1C, JUN, KCNJ5, KDM5A, KDM5C, KDM6A, KDR, KEAP1, KIT, KLF4, KMT2A, KMT2C, KMT2D, KNL1, KRAS, LASP1, LATS1, LATS2, LCK, LEF1, LIFR, LIG1, LIG3, LIG4, LMNA, LMO1, LRP1B, LZTR1, MAD2L2, MAP2K1, MAP2K2, MAP2K4, MAP3K1, MAPK1, MAX, MBD4, MCL1, MDC1, MDM2, MDM4, MECOM, MED12, MEF2B, MEN1, MET, MGA, MGMT, MITF, MLH1, MLH3, MLLT3, MLST8, MMS19, MNAT1, MPG, MPL, MPLKIP, MRE11, MSH2, MSH3, MSH4, MSH5, MSH6, MTAP, MTOR
Column: 41698_2025_1096_MOESM1_ESM.docx-0-IDH1

Genes (79): MUTYH, MYB, MYC, MYCL, MYCN, MYD88, MYOD1, NAB2, NABP2, NBN, NCOA3, NCOR1, NCOR2, NDRG1, NEIL1, NEIL2, NEIL3, NF1, NF2, NFE2L2, NFIB, NFKBIA, NHEJ1, NHP2, NKX2-1, NME1, NONO, NOP10, NOTCH1, NOTCH2, NOTCH3, NOTCH4, NPM1, NRAS, NRG1, NRG3, NSD2, NSD3, NT5C2, NTHL1, NTRK1, NTRK2, NTRK3, NUDT1, NUP93, OGG1, PAK1, PALB2, PARP1, PARP2, PARP3, PARP4, PAX3, PAX5, PAX7, PAX8, PBRM1, PCDH9, PCNA, PDCD1LG2, PDGFB, PDGFRA, PDGFRB, PDPK1, PER1, PER2, PER3, PHF6, PHOX2B, PICALM, PIK3CA, PIK3CB, PIK3CD, PIK3R1, PIK3R2, PIK3R3, PIM1, PLCG2, PLXNA1
Column: 41698_2025_1096_MOESM1_ESM.docx-0-MUS81

Genes (79): PML, PMS1, PMS2, PNKP, POLB, POLD1, POLD3, POLD4, POLE, POLE2, POLE3, POLE4, POLG, POLH, POLI, POLK, POLL, POLM, POLN, POLQ, POT1, POU2AF1, POU5F1, PPARG, PPM1D, PPP2R1A, PPP2R2A, PPP4R1, PPP4R2, PPP4R3A, PPP4R3B, PPP4R4, PPP6C, PRCC, PRDM1, PRDM16, PRDM9, PREX2, PRF1, PRKACA, PRKAR1A, PRKCH, PRKDC, PRPF19, PRSS1, PSIP1, PTCH1, PTEN, PTK2, PTK6, PTPN11, PTPN13, PTPRD, PTPRT, QKI, RAC1, RAD1, RAD18, RAD21, RAD23A, RAD23B, RAD50, RAD51, RAD51B, RAD51C, RAD51D, RAD52, RAD54B, RAD54L, RAD54L2, RAD9A, RAD9B, RAF1, RANBP2, RAP1GDS1, RARA, RASA1, RB1, RBBP8
Column: 41698_2025_1096_MOESM1_ESM.docx-0-PLXNB1

Genes (79): RBX1, RDM1, RECQL, RECQL4, RECQL5, RET, REV1, REV3L, RFC1, RFC2, RFC3, RFC4, RFC5, RFWD3, RGS7, RHBDF2, RHEB, RHOA, RHOH, RICTOR, RIF1, RIT1, RMI1, RMI2, RNF168, RNF213, RNF4, RNF43, RNF8, ROS1, RPA1, RPA2, RPA3, RPA4, RPS6KA3, RPS6KB1, RPTOR, RRM2B, RUNX1, RUNX1T1, RXRA, SBDS, SDC4, SDHA, SDHAF2, SDHB, SDHC, SDHD, SEM1, SERPINA1, SERPINB3, SETBP1, SETD2, SETMAR, SF3B1, SFPQ, SGK1, SH2B3, SH2D1A, SHOC2, SHPRH, SLC25A13, SLC29A1, SLC34A2, SLC45A3, SLIT2, SLX1A, SLX4, SMAD2, SMAD3, SMAD4, SMARCA1, SMARCA2, SMARCA4, SMARCB1, SMO, SMUG1, SOCS1, SOS1
Column: 41698_2025_1096_MOESM1_ESM.docx-0-RBM10

Genes (79): PEDS1, SOX9, SPEN, SPO11, SPOP, SPRED1, SPRTN, SPTA1, SRC, SRGAP3, SRSF2, SRY, STAG2, STAT3, STK11, SUFU, SUZ12, SYK, TBL1XR1, TBX3, TCF3, TCF7L2, TCL1A, TDG, TDP1, TDP2, TEAD2, TELO2, TERT, TET1, TET2, TFE3, TGFBR1, TGFBR2, THBS2, TIMELESS, TMEM127, TMPRSS2, TNFAIP3, TOP2A, TOP3A, TOP3B, TOPBP1, TP53, TP53BP1, TP63, TRAF7, TREX1, TREX2, TRIM37, TSC1, TSC2, TSHR, TSPAN31, TYK2, U2AF1, UBE2A, UBE2B, UBE2N, UBE2T, UBE2V2, UNG, UROD, USP1, USP6, USP8, UVSSA, VEGFA, VHL, WAS, WDR48, WIF1, WRN, WT1, XAB2, XPA, XPC, XPO1, XRCC1
Column: 41698_2025_1096_MOESM1_ESM.docx-0-SOX2

Genes (12): XRCC3, XRCC4, XRCC5, XRCC6, YAP1, ZBTB16, ZFHX3, ZNF217, ZNF479, ZNF703, ZNF750, ZNRF3
Column: 41698_2025_1096_MOESM1_ESM.docx-0-XRCC2

Genes (363): ABI1, ABL1, ABRAXAS1, ACSL3, ACVR1B, ACVR2A, AFF4, AKT1, AKT2, AKT3, ALK, AMER1, ANK1, APC, AR, ARAF, ARID1A, ARID1B, ARID2, ASXL1, ATM, ATR, ATRX, AURKA, AXIN1, AXIN2, AXL, BAP1, BARD1, BCL6, BCOR, BCORL1, BIRC5, BLM, BMPR1A, BRAF, BRCA1, BRCA2, BRD4, BRIP1, BTG1, BTK, CARD11, CBFB, CBL, CCDC6, CCND1, CCND2, CCND3, CCNE1, CD274, CDC73, CDH1, CDH11, CDK12, CDK4, CDK6, CDK8, CDKN1A, CDKN1B, CDKN2A, CDKN2B, CDKN2C, CDX2, CEBPA, CHD1, CHD2, CHD4, CHEK1, CHEK2, CHIC2, CIC, CIITA, CLIP1, CRBN, CREB3L1, CREB3L2, CREBBP, CRKL, CSF1R, CTCF, CTNNB1, CUL1, CUL3, CXCR4, CYLD, DDIT3, DDR2, DICER1, DIS3L2, DNM2, DNMT3A, EBF1, EGFR, EMSY, EP300, EPAS1, EPCAM, EPHA2, EPHB1, EPS15, ERBB2, ERBB3, ERBB4, ERC1, ERCC1, ERCC3, ERRFI1, ESR1, ETV6, EWSR1, EXT1, EZH2, EZR, FAM135B, FANCA, FANCC, FANCD2, FANCE, FANCF, FANCG, FANCL, FAS, FAT1, FBXW7, FGF19, FGF3, FGF4, FGFR1, FGFR2, FGFR3, FGFR4, FH, FLCN, FLT1, FLT3, FLT4, FOXA1, FOXL2, FOXP1, FRS2, FUBP1, FUS, GATA1, GATA2, GATA3, GLI1, GLI2, GLI3, GNA11, GNA13, GNAQ, GNAS, GRIN2A, HEY1, HGF, HIP1, HMGA2, HNF1A, HOOK3, HOXB13, HRAS, IDH1, IDH2, IGF1R, IKBKE, IL7R, INPP4B, IRS2, JAK1, JAK2, JAK3, JUN, KDM5A, KDM5C, KDM6A, KDR, KEAP1, KIT, KMT2A, KMT2C, KRAS, LCK, LRP1B, LZTR1, MAP2K1, MAP2K2, MAP2K4, MAPK1, MCL1, MDM2, MDM4, MECOM, MED12, MEN1, MET, MITF, MLH1, MLH3, MLLT3, MPL, MRE11, MSH2, MSH3, MSH6, MTAP, MTOR, MUTYH, MYB, MYC, MYCL, MYCN, MYD88, NAB2, NBN, NCOR1, NCOR2, NF1, NF2, NFE2L2, NFIB, NFKBIA, NKX2-1, NONO, NOTCH1, NOTCH2, NOTCH3, NPM1, NRAS, NRG1, NRG3, NSD2, NSD3, NTHL1, NTRK1, NTRK2, NTRK3, PALB2, PARP4, PAX3, PAX5, PAX7, PBRM1, PDCD1LG2, PDGFB, PDGFRA, PDGFRB, PIK3CA, PIK3CB, PIK3CD, PIK3R1, PIK3R2, PMS2, POLB, POLD1, POLE, PPARG, PPP2R1A, PPP2R2A, PRCC, PRDM1, PREX2, PRKAR1A, PTCH1, PTEN, PTK2, PTK6, PTPN11, PTPRD, PTPRT, QKI, RAC1, RAD50, RAD51, RAD51B, RAD51C, RAD51D, RAD54L, RAF1, RANBP2, RARA, RASA1, RB1, RBM10, RECQL4, RET, RHEB, RHOH, RICTOR, RIT1, RNF43, ROS1, RPS6KB1, RPTOR, RUNX1, RUNX1T1, RXRA, SBDS, SDC4, SDHA, SDHB, SDHC, SDHD, SETD2, SF3B1, SFPQ, SHPRH, SLC34A2, SLIT2, SLX4, SMAD2, SMAD3, SMAD4, SMARCA2, SMARCA4, SMARCB1, SMO, SOCS1, SOS1, SOX2, SOX9, SPEN, SPOP, SPTA1, SRC, SRSF2, STAG2, STAT3, STK11, SUFU, TBL1XR1, TBX3, TCF3, TCF7L2, TERT, TET2, TFE3, TGFBR1, TGFBR2, TMPRSS2, TNFAIP3, TOP2A, TP53, TSC1, TSC2, TSHR, TYK2, U2AF1, VEGFA, VHL, WDR48, WT1, XPO1, XRCC2, XRCC6, YAP1, ZBTB16, ZFHX3, ZNF217, ZNF479, ZNF703, ZNF750, ZNRF3
Column: 41698_2025_1096_MOESM2_ESM.xlsx-raw-gene

Paper: PMC12394622
